Paper: PMC7591643
Gene lists read by software from the paper's tables and supplementary files (Rummagene). Names were converted to human gene symbols, whatever the organism studied; row order is not kept.

Column: 12192_2020_1118_MOESM3_ESM.xlsx-hsp70a_-_cluster7829_uniprot_nr-UniprotKB_human_name
Caption: genes in these first-neighbour clusters had functions related to ribosome biogenesis and RNA processing (**Supplementary information S3**)  (XLSX 44 kb)
Genes (18): BOP1, DHX37, HSPA8, KHDRBS3, KRR1, MCMBP, MRPL3, NOC3L, NOP56, PDCD11, PES1, PPAN, PRPF38A, PSMC2, RBM28, RPUSD2, SPOCK1, TSR1

Column: 12192_2020_1118_MOESM3_ESM.xlsx-hsp70b-cluster9844_uniprot_nr_s-UniprotKB_human_name
Caption: genes in these first-neighbour clusters had functions related to ribosome biogenesis and RNA processing (**Supplementary information S3**)  (XLSX 44 kb)
Genes (18): ARRDC2, C16orf46, CDC23, DAGLA, ERC2, FHL2, GNG12, GRM7, HSPA12B, HSPA1A, LDB3, LIMD2, MATN2, PDLIM5, PRXL2B, SYNPO2L, TUBB4B, ZFTA
